Paper: PMC8261504 (part 148 of 183)
Source: Rummagene, which extracts columns of genes from supplementary tables. Genes are given as human symbols even where the study used another organism, and not in the table's order.

Column: ADVS-8-2101458-s006.xlsx-S_Table_8_1_TCGA-Unnamed_259
Caption: Supporting Table 8.1  Click here for additional data file
Genes (412): ABCF2, ABHD4, ABL1, ACOT7, ACTC1, ADAM15, ADGRE1, ADGRG6, ADGRL3, ADH1B, AGL, AGO2, AIFM3, AKAP7, AKR1C1, ALDH18A1, ALDH6A1, ANLN, ANPEP, AP2A1, APOC1, AQP3, AQP5, ARHGAP21, ARTN, ASB9, ATAD2B, ATF3, ATP1A1, ATP6V0E2, ATRNL1, AVIL, B2M, B3GNT5, BAG1, BARD1, BEX4, BGN, BICD2, BIRC5, BNC1, BSG, BTBD2, BTG3, BTNL8, C1GALT1, C1QA, C8orf33, CALM1, CAMK1, CAV2, CBFA2T3, CBLB, CCDC6, CCDC9B, CCL4, CD27, CD55, CD6, CD93, CDC123, CDC14B, CDH1, CDH2, CDKN2C, CELSR2, CEMIP2, CHD2, CHEK1, CHRNA1, CHTF18, CIB1, CIBAR2, CIT, CLTB, CNIH3, CNN3, COL15A1, COX11, CRABP2, CRLF2, CRYL1, CSMD3, CSNK1E, CSTB, CTSO, CUX1, CXCL11, CXCL14, CXCL9, CYB5R3, CYC1, CYFIP2, CYP11A1, CYP4F12, CYTIP, DACH1, DAP3, DAZL, DBN1, DCAF5, DCN, DCTN1, DCX, DENND2B, DENND5A, DEPDC7, DHRS7B, DHX15, DHX58, DIXDC1, DNTTIP2, DOCK2, DPY19L4, DRC2, DRD4, DSC2, DST, DUS4L, DUSP2, DYRK1B, EEF1E1, EHF, EIF2S2, EIF4E, EN1, ENDOD1, EPB42, EPRS1, ESRRA, EVA1A, EXOSC1, FAM222B, FBXO2, FBXO45, FGF12, FHOD3, FNDC5, FOXP1, FZD2, GALC, GAS6, GCFC2, GIGYF2, GNG2, GORAB, GRIK5, GRWD1, GSAP, GTF2B, H2AC17, H2AC18, H2AC6, H3C2, HAUS3, HAUS8, HCK, HCN1, HDGF, HEATR3, HELLS, HEMK2, HERC6, HIC1, HMGA1, HMGA2, HMGCS2, HOXA5, HOXA7, HPDL, HS3ST3A1, HSD17B12, HSP90AA1, HSP90AB1, HSPA1L, HSPD1, ID4, IDH3B, IFI16, IFT43, IK, IL17RB, IL1RN, INHBA, ITGAV, JUN, KAT2B, KAT6B, KAT7, KIFAP3, KLF6, KLK13, KMT5A, KPNA6, KPNB1, KRR1, L3MBTL1, LACC1, LAMA5, LANCL2, LDHA, LGALS8, LHFPL6, LMNA, LPAR2, LPIN1, LRATD1, LRCH2, LRRC17, LTBP2, MAGEA2, MAGED2, MATR3, MBNL2, MDP1, MED13L, MED23, MED24, METTL1, MFAP3, MGAT1, MKLN1, MMP2, MOCS3, MR1, MRPL35, MT1F, MTUS1, MYL6, MYO5A, MYOC, NARS1, NDUFA8, NDUFB10, NET1, NEURL1B, NFE2L1, NGFR, NIT1, NNAT, NNT, NPNT, NPTXR, NRG1, NRG2, NUDC, NUDCD3, NUDT16L1, NUP133, NXPH4, NXT1, ODAPH, OR1A2, OR2AK2, OR2B2, OSBP, OSBPL8, P2RY1, P4HA2, PACC1, PAFAH1B2, PAPPA, PBLD, PBX3, PCK2, PCMTD1, PCOLCE, PCSK7, PCYT1A, PDXDC1, PGF, PHB1, PHF6, PHLDA1, PHLDA3, PIK3R3, PIP5K1B, PMP22, PMVK, PNMA6A, PNPT1, POLA1, POLD4, POLR1C, PON3, POU3F4, PPCDC, PPIB, PPP1CB, PPP1R9B, PPP2R2D, PPP4C, PPP4R3B, PPP6R2, PRC1, PROCR, PRPH, PRR16, PRR18, PSMB8, PSMC3IP, PSMD6, PSMD7, PTPN12, PTPRF, PTPRK, PVR, PYGB, PYY, RAB21, RAB8B, RABGGTA, RAD9A, RAG1, RARA, RBBP6, RBM3, RBP4, RFNG, RGP1, RNASE6, ROCK1, ROCK2, RPS27L, RRAGD, RRM2, S100A12, S100A2, S1PR3, SAMD4A, SAMHD1, SCARB1, SDHC, SEC16A, SERPINB4, SERPINE2, SETDB1, SGCB, SGCD, SGK1, SHQ1, SHTN1, SLAMF1, SLC12A3, SLC16A3, SLC25A4, SLC35F1, SLC39A6, SLC7A6, SLC8B1, SMAD3, SMAD6, SMC1A, SNX5, SOCS5, SOD2, SOS1, SPEF2, SPNS2, SPTSSA, SVIL, SYNCRIP, SYT11, TACSTD2, TBC1D22A, TCEA3, TCEAL9, TCF19, TECPR1, TES, TGFB1I1, THBS1, THSD7B, TIMP3, TK1, TMBIM4, TMED4, TMEM129, TMEM132A, TMEM132B, TMEM170A, TMEM222, TMX1, TNC, TNFAIP2, TPD52, TRAM2, TRH, TRIB2, TRIM33, UBE2J1, UBE2Q1, UBL3, UCP3, ULK3, USE1, USP44, VAC14, VAPA, VAPB, VEGFC, VPS4A, WASF1, WDR75, XPO1, ZDHHC14, ZMYM1, ZMYND11, ZNF222, ZNF493, ZNF608, ZNF652

Column: ADVS-8-2101458-s006.xlsx-S_Table_8_1_TCGA-Unnamed_260
Caption: Supporting Table 8.1  Click here for additional data file
Genes (411): AASDH, ACAT1, ADARB1, AK4, AKT1S1, ALDH18A1, ALDH5A1, ALG8, AMELY, AMPD3, ANAPC10, ANGPTL4, ANKRD13A, ANO6, ANP32A, APOC2, ARHGEF10, ARHGEF15, ARNT, ASF1A, ASS1, ATP2A3, ATP2C2, B4GALT5, BAIAP2, BAMBI, BCAR3, BCL11A, BCL2A1, BGN, BIRC2, BMP7, BRIP1, BSG, C18orf21, C1QTNF6, C5AR1, CA7, CAV2, CCDC82, CCDC85B, CCNA2, CCND1, CCT2, CD72, CDC34, CDC42BPA, CDK1, CDK10, CDK4, CDYL, CEBPD, CENPL, CHAD, CLCA1, CLINT1, CMA1, COL6A2, COLGALT2, COPB2, CR1, CRABP2, CRISPLD1, CSTL1, CTSH, CXCL5, CXCL6, CXCR3, CXXC1, CYP24A1, DAAM2, DDI2, DDX60, DHX33, DHX8, DIO1, DLG1, DNAJB1, DNAJC5, DNM1, DOCK10, DOCK9, DOP1A, DTYMK, DYRK2, EHD4, EI24, EIF4E2, EIF4EBP2, EMSY, ENAH, ENO2, ENOX2, ESPN, ESYT1, EVI2A, EVL, EZH2, F2R, FAIM, FAM111A, FBLN5, FBXW8, FDXACB1, FETUB, FGG, FOXJ1, GAA, GAPDHS, GCA, GJB3, GLIPR2, GNAI3, GNAL, GNAS, GP1BA, GPATCH2, GPATCH2L, GPC6, GPHA2, GPR31, GRIN2C, GRK2, GRM8, GRSF1, GSTA4, GSTM1, GTF2IRD2B, GTPBP2, H2BC14, H4C3, HCFC1R1, HES2, HK2, HLA-DRB1, HMGN1, HMGN4, HNRNPA1, HNRNPC, HNRNPK, HOOK3, HS3ST2, ICA1, IFI16, IFI44L, IKBKG, IL1B, IL6, IL6ST, INPP4B, ISCU, ITGB7, JTB, KCNMA1, KCNS3, KIAA1549L, KNL1, KPNA5, KRTAP5-5, LAMC1, LANCL1, LAT2, LCAT, LCN2, LCP1, LDLR, LRP2BP, LRP3, LTN1, LUZP1, M1AP, MAFG, MAGEB1, MAOA, MAP9, MAPK1, MAPRE1, MASP1, MATN2, MCF2L, MEIS2, MELK, MGAT5, MIA3, MID1, MIF4GD, MINDY3, MPP1, MRPL19, MS4A4A, MSH3, MSH5, MTX1, MYBBP1A, MYEF2, NABP1, NACC2, NAMPT, NAP1L2, NCAPH, NDST1, NDUFS4, NEFM, NEU1, NFIB, NLRX1, NME6, NOB1, NOLC1, NOSIP, NR2F2, NRG2, NRROS, NRXN1, NUDT6, NUSAP1, OCLN, OLFML2B, OR2F1, OR2L3, OR6C3, OVOL1, PAX8, PCGF1, PCLAF, PCYT1A, PDCD5, PDE4B, PDE6D, PDGFA, PDLIM5, PEG3, PFKFB2, PGAM2, PGPEP1, PGRMC1, PHF20, PHKG2, PHLDA2, PHOX2A, PICALM, PIK3R1, PIWIL2, PJA2, PKP1, PLA2G7, PLCL2, PLK5, PLXNA3, PMEPA1, POLA1, POSTN, POU3F1, PPBP, PPM1H, PPP1R26, PRKAR1B, PRKCA, PRKCQ, PRPF18, PRRX1, PSMD10, PTBP1, PTGER3, PTN, PTPN6, PTRH1, RAB11FIP2, RAB11FIP5, RAB1A, RAB28, RAB3GAP1, RAD17, RAPGEF2, RBBP5, RBFOX2, RBP1, RECQL5, RFX5, RGMB, RGS11, RGS20, RHEBL1, RHOB, RNASEH2B, RNF187, ROPN1, RPA3, RPL19, RPS6KB1, RRM2, RRP1B, RTF1, RUNX3, RUSC1, S100A11, S100A2, SAFB2, SAMD4B, SAT1, SCAMP3, SCN7A, SDCBP2, SDF2L1, SELENOM, SELENOP, SELENOT, SERPINE1, SERPINI1, SERTAD1, SFN, SFPQ, SH3BGRL2, SH3D19, SHCBP1, SHISA7, SHROOM3, SLBP, SLC17A9, SLC2A10, SLC37A1, SLC39A8, SLC7A5, SMAD4, SMARCA2, SMC4, SMCHD1, SMOC2, SNCA, SNRNP70, SNX7, SORT1, SOS2, SOWAHC, SOX4, SPEN, SPIB, SPRED1, SPTBN4, SRCAP, SRGAP2, SRSF7, SSH1, ST6GAL1, ST6GALNAC4, ST8SIA1, STIM1, STON2, STX6, STXBP6, TAPT1, TATDN3, TAX1BP1, TBCA, TCEA3, TCF3, TCHH, TDRP, TET2, TEX2, TGFB1, TGFBI, TKT, TMEM107, TMOD2, TMPO, TMT1B, TNFRSF11B, TNFRSF4, TNIP2, TOMM22, TOMM7, TPM4, TRAF2, TRAF3, TRIB2, TSFM, TSPAN3, TSPAN31, TYMS, UBL3, UGT2B10, VAMP8, VAV2, VCF1, VIPAS39, VPS54, VSIR, WDR13, WDR4, WDR7, WNT4, WNT7B, WWC1, XYLT1, YES1, ZBTB16, ZDHHC2, ZFPM1, ZMAT2, ZNF107, ZNF136, ZNF185, ZNF207, ZNF232, ZNF24, ZNF316, ZNF322, ZNF329, ZNF706, ZPR1

Column: ADVS-8-2101458-s006.xlsx-S_Table_8_1_TCGA-Unnamed_261
Caption: Supporting Table 8.1  Click here for additional data file
Genes (395): ABCA5, ABL2, ACTL6B, AGO1, AHR, AKAP14, ALDH1A1, ALPL, ANAPC11, ANG, ANGPT4, APBA2, APTX, ARFGEF3, ARHGAP25, ARL4C, ARMC1, ARPC1B, ASCC3, ASL, ASNS, ATG3, ATP6V0A1, AVPR1B, BAZ2A, BCAS3, BEX2, BLCAP, BLMH, BSPRY, C11orf96, C1QTNF4, CACNA1H, CACNB3, CALM1, CALM2, CALM3, CAPN1, CAT, CAV1, CBX5, CCDC102A, CCDC57, CCDC93, CCPG1, CD14, CD33, CD40, CD83, CDC42SE1, CDC45, CDCA3, CDCA5, CDH10, CDK10, CDR2, CEP15, CFAP61, CFLAR, CHADL, CHRM5, CHST15, CHST9, CKAP4, CLEC2B, COL10A1, COL14A1, COL6A1, COPA, CPE, CREBL2, CRYZ, CRYZL1, CSAD, CST7, CTSA, CTSO, CWC27, CXXC5, CYB5R5, CYP1B1, CYP24A1, CYP2F1, CYP39A1, CYP3A5, DBF4, DCAF7, DCLRE1A, DCUN1D1, DEPDC1B, DEPP1, DHFR, DHX16, DLK2, DNAJC6, DUOXA1, DUSP14, DYRK2, E2F1, EBNA1BP2, ECHDC2, EFHB, EIF1, EIF1AX, EIF4G1, ELFN2, ELOVL3, EMC6, EMILIN1, ENO2, ENPEP, ENPP3, ENTPD5, EPHA1, ETS1, EYA2, F2RL1, FAM107B, FAM53B, FAM86B1, FBXO6, FEV, FGA, FGL2, FLI1, FOXN2, FUCA1, FZD10, GABARAPL1, GADD45A, GADD45B, GALM, GALNT10, GAS2, GATA3, GATD3, GGT6, GJB6, GNAQ, GOLGA1, GOLGA2, GSN, GSTP1, GTF2A1L, GTF3C2, H1-2, H1-6, H2BC13, H6PD, HAVCR1, HHEX, HHIPL2, HLA-DPA1, HLA-DRA, HNRNPUL1, HS3ST1, HSD17B2, HSPB8, HSPD1, HTRA1, ICAM2, IFI44L, IFIT3, IFITM1, IFNK, IFT46, IGFBP5, IL1A, IMMT, INCENP, IPO9, IQGAP1, IQSEC1, IRF3, ITM2C, ITPKA, ITSN2, IVNS1ABP, JAG2, KCNA4, KCNE3, KCNK3, KDM5B, KEL, KIF23, KIFBP, KIN, KLF10, KLF5, KLRK1, KSR1, LANCL1, LARP4, LARS1, LCAT, LETM2, LGALS3, LGALS9, LILRB1, LIMD2, LLGL2, LMBR1L, LNPK, LRIG1, LRRC41, LSP1, LSR, LTF, LYN, LZTS1, MAGEA1, MAL, MAN1C1, MAP7D3, MARK1, MCHR1, MCM5, MFAP3, MICU1, MMP9, MOB3C, MOGS, MORC3, MR1, MRPL17, MRPL19, MRPL48, MRPS12, MRPS18B, MT1E, MYL6B, MYO10, MYO9B, NAAA, NDUFAF4, NISCH, NLGN1, NMNAT2, NREP, NRG3, NUDT6, NUMBL, NUPR1, OAS1, OR1I1, OR1L4, OR2B6, OR2M2, OSMR, OTOP3, OXER1, P2RX7, PAM, PAQR7, PATZ1, PAX6, PDCD6, PEDS1, PHACTR2, PIM2, PIMREG, PITX1, PLA2G7, PLAAT3, PLAUR, PLTP, PMAIP1, POLA2, POM121, POMC, PON1, PPIL2, PPM1L, PPP1R13B, PPP1R2, PPP2R1A, PRKAR2A, PRKCD, PRPSAP1, PRRT3, PRRX1, PRUNE2, PSMB8, PTPN13, PTPN23, PTPRC, QPRT, RAB21, RAD21, RAD23B, RAD54L, RAG2, RAI14, RASSF2, RBMS3, RCAN1, RDH5, RDX, RESF1, REST, RFXANK, RGS1, RHOB, RHOJ, RHOU, RIPK1, RRAS2, RTRAF, RUNDC3B, RUNX1T1, RUVBL1, S100A4, SASH3, SEC24D, SEC61B, SELENON, SEMA3A, SEMA3E, SERINC1, SERPINB2, SERPINH1, SF3B1, SF3B4, SH3GLB1, SHARPIN, SHISA7, SIKE1, SIRPA, SKIL, SLC12A3, SLC25A31, SLC25A32, SLC27A2, SLC35E1, SLC43A3, SLC4A1AP, SLC6A8, SLC71A1, SLC71A2, SND1, SNRNP25, SNRPB2, SNX2, SP110, SPARCL1, SRSF9, SSH1, STK17A, STOX2, STXBP1, STXBP6, SUSD4, SYNCRIP, SYNGR2, TANGO2, TBPL1, TDRP, TFDP2, TFF3, TMBIM6, TMEM129, TMEM237, TMEM51, TMEM54, TMEM62, TMPRSS2, TNS3, TOGARAM2, TOX, TP53BP2, TPRKB, TRAPPC4, TRIM6, TRPA1, TSNAX, TTC27, TTC38, UCP3, USP13, USP47, UXS1, VAMP4, WLS, XCL1, YIPF6, ZFP36L2, ZFYVE28, ZMYND11, ZNF138, ZNF185, ZNF277, ZNF287, ZNF318, ZNF337, ZNF519

Column: ADVS-8-2101458-s006.xlsx-S_Table_8_1_TCGA-Unnamed_262
Caption: Supporting Table 8.1  Click here for additional data file
Genes (401): ABCC1, ABCG1, ABCG2, ABCG5, ACAD8, ACOT12, ACP1, ACTR2, ADAM11, ADAT2, ADCYAP1R1, ADIRF, ADSL, AGFG1, AIF1, AK3, AMN1, ANKRD10, ANKRD27, AP3M1, ARG2, ARHGAP29, ARHGEF11, ARL5C, ARL6IP5, ASAH1, ATAD2, ATP5MC3, ATP6V1D, ATXN2L, B4GALT5, BBOF1, BBX, BCL6, BCS1L, BIRC3, BMI1, C11orf21, C16orf54, C1QTNF8, C1orf116, C3orf52, CACYBP, CALM3, CAMK2G, CAVIN1, CBFA2T3, CCDC88C, CCN2, CCNE1, CCR5, CDYL, CENPE, CFAP97, CFHR3, CFI, CHD2, CHUK, CIAO2B, CIB1, CLN3, CLPB, CNIH4, CNNM3, CNOT3, COL13A1, COL6A1, COL6A3, COL7A1, CRACDL, CRYBG2, CRYM, CSF1, CTNNA1, CTSB, CX3CL1, CXADR, CXCL10, CXCL9, CYP2C18, CYP51A1, DCN, DCTN2, DDX4, DDX43, DHODH, DNAJC12, DNAJC9, DNASE2, DOLPP1, DSCAML1, DSG2, DSTN, DTNA, DYNLL1, EBNA1BP2, ECT2, EFHC1, EIF1AX, EIF3J, EIF5A, EMB, EML2, ENOX2, ERBB4, EXO1, EXT2, F3, FADS2, FAM131B, FAM13B, FAM43A, FANCA, FASTKD1, FAXC, FBN1, FBXO4, FBXW9, FCN3, FGF12, FGF13, FHL1, FKBP8, FNDC11, FOXB2, FOXG1, FOXP2, FRG2, FSCN1, FXYD1, GABBR1, GABRA2, GADD45B, GINS3, GLYR1, GNB3, GNB5, GPR107, GRAMD1A, GREM1, GRIN2D, GRN, GSTA4, GUF1, HAUS7, HDC, HMGCR, HMX3, HNRNPDL, HOXA13, HR, HS6ST2, HSPG2, HYCC1, ID2, IER3, IL13RA1, IL21, IL7, IL7R, ILF3, INTS10, IP6K2, ITGB3, ITGB4, IVNS1ABP, KDM2B, KIAA0753, KLF11, KLHL27, KMO, KRT5, LARP7, LARS2, LCMT2, LDHB, LEPROT, LGALS3, LIF, LIMA1, LMNB1, LRP1, LRRC37A2, LTF, LXN, LYPD5, MAGED2, MAP3K1, MAP3K14, MAP3K4, MAP4K2, MAPK13, MAPK6, MAT2B, MBL2, MCM3, MCUB, MDH1, MED17, MED24, MEGF6, MEN1, MPP1, MR1, MRC2, MSANTD3, MT1E, MTFR2, MTHFS, MTMR3, MYB, MYH9, MYL4, NAA38, NAP1L2, NCAPD2, NDUFB5, NEFL, NFE2L3, NFIB, NKX2-1, NME1, NMT1, NOTCH4, NPM1, NR2F6, NRG4, NSUN5, NUP153, NUP62, NUTF2, OAZ3, OGG1, OOSP2, OPA1, OR1J4, OR2T33, OR52E4, ORC6, OSBPL1A, OTOF, P2RX7, P2RY1, P2RY13, PAPPA, PCDHGC3, PDK1, PENK, PER1, PEX12, PFKP, PFN2, PHB1, PIAS1, PIGN, PINK1, PKP2, PLA2G12A, PLLP, PLSCR4, PNO1, PNP, POC1A, POFUT1, POGLUT2, POLR3G, POLR3K, POMZP3, PON2, POP5, PPAT, PPBP, PPFIBP1, PPP1R27, PRDX6, PRIM2, PRKAG2, PRKAR2B, PRR16, PSAT1, PSMD12, PTH1R, PTPRF, PTPRM, PTX3, PUS1, PXDC1, RAB32, RAB34, RAC1, RAD54B, RANBP2, RANBP9, RASSF2, RBM25, RBM34, RCAN1, RDH11, RER1, RET, RGCC, RGS19, ROPN1L, RPP40, RPRM, RPS23, RRM2, RSAD2, RSL1D1, S100A11, S100A2, SAE1, SCCPDH, SCGB2A1, SCHIP1, SCN10A, SCRIB, SDC1, SEC22B, SETD7, SFTPB, SGMS1, SHISA2, SIRT1, SLC16A1, SLC25A37, SMARCA4, SMARCD2, SMIM12, SMIM29, SMPDL3A, SNRPD3, SNRPF, SP100, SP140, SPARC, SPHK2, SPIN1, SSBP3, ST14, STAM, STAT5A, STK32B, SUDS3, SYBU, SYNCRIP, TAF10, TAGLN2, TASOR2, TBC1D4, TBCE, TCF7L2, TCFL5, TDRD7, TFRC, TGFA, TGIF2, TIMP3, TLR7, TM4SF1, TMED10, TMED5, TMEM38B, TNFAIP2, TNFSF10, TNNT3, TNS3, TP53INP1, TRIB3, TRIM26, TRIM32, TTC3, TTC38, TVP23B, TWF1, UBE2C, UBE2D4, UBE2O, UBE3B, UGDH, UGGT1, UNC5B, UPK2, VARS1, WDR75, WFS1, XPNPEP1, ZBP1, ZBTB18, ZFR, ZFYVE16, ZKSCAN5, ZMIZ1, ZNF140, ZNF395, ZNF516, ZNF521, ZNF532, ZNF703, ZNF777, ZRANB2

Column: ADVS-8-2101458-s006.xlsx-S_Table_8_1_TCGA-Unnamed_263
Caption: Supporting Table 8.1  Click here for additional data file
Genes (397): ABCG1, ACAN, ACTA2, ACTN1, ADAMTS10, ADCY9, ADGRG6, ADGRL2, AKAP13, AKR1A1, AMPD2, ANKS1A, ANO6, ANPEP, AP3B2, APOE, AR, ARHGAP29, ARHGEF10, ARK2C, ARMCX3, ASH2L, ATG5, ATP1A1, ATPSCKMT, AVP, AXIN2, BCAT2, BMP8A, BUB1B, C21orf91, CA7, CACNB3, CACYBP, CALR, CAMK4, CAMSAP2, CAPN7, CARD9, CASP8, CAT, CAVIN2, CCDC117, CD2AP, CD69, CDC20, CDC37L1, CDC40, CDH3, CDH4, CDK1, CDK4, CDKN2C, CENPA, CENPT, CEP162, CFLAR, CHP2, CHRNA3, CLDN7, CLDN9, CLIC3, CLIP2, CLPTM1, CLPX, CLTA, CNOT9, COBL, COPS6, COQ8A, CPNE6, CRISP3, CROCC, CSNK2B, CTIF, CTNS, CTSC, CTSH, CTSK, CXCL12, CYP1B1, CYP3A43, CYTIP, DAAM1, DACT3, DAXX, DBF4, DBN1, DCTPP1, DDB1, DDOST, DEPDC1B, DESI1, DIRAS2, DIRAS3, DIS3, DLG1, DMXL1, DNMT3B, DYNC2LI1, DYRK4, ECI2, EDNRB, EEF1D, EFNA1, EGR3, EHBP1L1, EIF4EBP1, ELF5, EMCN, EPYC, ERBB4, ETS1, F11R, F2RL1, FADS2, FAM133B, FAM168B, FBLIM1, FBXO3, FBXO43, FGF5, FMNL1, FMR1, FNDC3B, FUCA2, FUT8, FZD1, FZD6, GALNT10, GALNT16, GAPDHS, GGPS1, GLS, GNB4, GNG12, GPSM2, GRB10, GRIP2, GRWD1, GSTM1, GSTM2, H2AC18, H2AX, H3C8, H4C11, H4C9, HAND2, HDAC2, HHIP, HMGA2, HMX1, HNRNPD, HOOK3, HPS6, HS6ST1, HSD17B7, HSPA13, HSPH1, IARS2, IFI35, IGF1, IGFBP7, IGL, INCENP, INPP5D, IRAK1, IRF5, ITGB1, ITGB2, ITM2B, JAM3, JUP, KCNE3, KCNJ10, KCNK4, KCTD5, KDM5C, KIAA0408, KPNA2, KRT16, LAMC1, LAMTOR3, LEF1, LGALS3BP, LGALS9, LGALSL, LGR4, LMNB1, LOXL1, LPIN1, LPO, LRPPRC, LRRFIP1, LTBP1, LUZP1, LY6D, LYSET, MANF, MAPK8, MDH2, MED31, MEIS1, MICALL1, MID1, MIF, MIF4GD, MMD, MOB3C, MRPL36, MRPL4, MSX1, MT1E, MTA3, MTPN, MUC4, MYBPC2, MYCL, N4BP2, NADK, NAV2, NENF, NKG7, NME3, NME7, NOP53, NPAS3, NPNT, NRG1, NRTN, NUB1, OASL, OCLN, OPA1, OR2M7, OR4C3, OSBPL1A, P4HTM, PACC1, PAH, PDCD10, PDCD2L, PDIA6, PDLIM2, PELI2, PES1, PF4, PFDN6, PGM1, PGR, PHACTR2, PHAX, PHLDA2, PLOD2, PLRG1, PLSCR1, PLTP, PMP22, POLB, POLD4, PON3, PPME1, PPY, PRDM16, PRKX, PROC, PRPF18, PRRC2C, PSMB1, PSMB9, PSMD1, PTPN12, PTPRD, PTPRS, PVRIG, PXK, RAB15, RAB1A, RAB1B, RAC2, RAD21, RAD51AP1, RANGAP1, RAP2A, RASEF, RBM6, RCAN1, RETREG3, RHBDF1, RHOB, RNASE4, RNF128, ROR1, RPL37, RRAGD, RRM2, RRP8, RUNX2, RXRA, S100A6, SAP30, SAP30BP, SEMA3F, SERINC3, SERPINB8, SFT2D3, SHC1, SLC16A3, SLC19A1, SLC22A11, SLC23A2, SLC25A10, SLC25A4, SLC2A6, SLC2A8, SLC39A4, SLC66A2, SLC6A12, SLC6A8, SLC8A3, SLIT2, SLX1B, SMURF1, SNRNP40, SNRPC, SNX25, SORD, SOX1, SOX4, SPDL1, STARD3NL, STC2, STEAP1, STK17A, STXBP6, TDO2, TEX11, TEX30, TGFBR3, THBS2, THRSP, TIAM2, TICAM1, TIMM22, TIMM8A, TIMP1, TLX2, TMBIM6, TMED10, TMED9, TMEM127, TMEM35A, TMEM40, TNNC1, TOP2A, TOR1B, TRAF5, TRAM2, TSC1, TSC22D1, TSPAN1, TSPAN14, TSPO, UBE2G2, UGT3A1, UIMC1, UNC93B1, UPF3B, URGCP, USP24, USP34, UXS1, VDR, WDR11, WDR17, WDR48, WWC1, YWHAZ, ZAP70, ZBTB16, ZBTB41, ZDHHC18, ZEB1, ZFR, ZFTRAF1, ZNF117, ZNF141, ZNF215, ZNF300, ZNF318, ZNF580, ZNF738, ZNF77, ZNF85, ZNRD2, ZSCAN12, ZYG11B

Column: ADVS-8-2101458-s006.xlsx-S_Table_8_1_TCGA-Unnamed_264
Caption: Supporting Table 8.1  Click here for additional data file
Genes (396): ABCB1, ABCF2, ABCG1, ACAD8, ACAT2, ACBD5, ACOT13, ACP6, ACSL3, ACTR1B, ACY1, ADAMTS2, ADAMTS5, ADM, AGPS, AGTR1, ALOX5AP, ANXA1, AP3B1, APOF, ARFGAP2, ARHGAP28, ARL3, ARL4A, ARMC10, ARRDC2, ARSJ, ASB1, ASB7, ATP1A3, ATP5MC3, ATP8B2, ATXN10, AVPR1A, B4GALT4, BARD1, BOLA1, BTG3, BTNL9, C15orf40, C16orf86, C1QA, C1R, C21orf58, CA1, CABLES1, CAP2, CAPG, CAPRIN1, CAPRIN2, CCL19, CCND1, CCNE2, CCNL2, CCT5, CD74, CD82, CDC27, CDCA8, CDH11, CDKL3, CEACAM7, CENPA, CEP68, CFAP251, CHD1, CHRDL1, CHRM5, CHRNA2, CHST11, CHST3, CKAP5, CLK1, CMC2, CNNM1, COPE, COPRS, COX20, CS, CSRP1, CTAG2, CTBP2, CTBS, CTSD, CXCL2, CYP1B1, CYP2E1, DAP, DAPK3, DAPP1, DEFB126, DHCR24, DHX40, DHX9, DIO3, DIS3L, DISP1, DLGAP5, DLST, DNAI4, DNAJB1, DNAJB11, DNAJC1, DNMT1, DNPEP, DNTTIP1, DPYSL2, DTL, DZIP3, EBF3, EDN2, EFNB1, EFTUD2, EGFR, EIF1AX, EIF4EBP1, EIF4EBP2, ELFN2, ELOVL7, EML4, ENDOD1, ENOPH1, ENTREP1, EOGT, EOMES, ESM1, ESRP2, ESS2, ETFDH, ETFRF1, EXPH5, FAM149A, FAM168B, FAM174B, FAR1, FARP2, FBXL13, FBXL16, FEZF2, FH, FMOD, FNDC3A, FOXM1, FRAT2, FZD10, GABARAPL2, GAD1, GAL, GALE, GALNT2, GART, GBP1, GGNBP2, GINS1, GJB2, GLCCI1, GLIPR2, GLIS2, GM2A, GNG12, GNGT1, GPC3, GPC4, GPR137B, GSAP, GSTA2, GTF3C2, H2AZ2, HDDC2, HDHD5, HERC6, HIVEP2, HMMR, HNF1B, HOXA5, HS3ST3B1, HSPA4, IDS, IER5L, IFT46, IFT70A, IFT74, IGFBP6, IGSF3, IL10RB, IL18, IL5RA, IMPDH1, ING1, IQSEC3, IRF2BPL, IRF9, ISL1, ISM2, ITFG1, ITGA6, ITGB5, KBTBD7, KCNA6, KCNH6, KCNJ15, KDM6B, KIF11, KIF2A, KLHL7, LAMB2, LAMB4, LBH, LDHC, LGALS1, LGMN, LIF, LMAN2L, LMTK2, LRRC8A, LYPD3, LYPD6, MAP2K4, MCL1, MCM2, MDH2, MED15, MEPCE, MESP1, MFN2, MLKL, MRPL4, MT1G, MTHFD2, MUC3B, MYL4, NCF2, NDRG2, NDUFB6, NECTIN1, NFATC1, NFIA, NMU, NOC2L, NPFFR1, NPTX2, NPY1R, NR2F2, NR4A3, NT5E, NTF3, NUDT18, NUDT21, NXPH3, OAS2, OLFM1, OR2G6, OR2M4, OR4S1, OR52N2, ORC2, ORC6, PAEP, PAG1, PARM1, PCLAF, PDCD1, PDCD5, PDE11A, PDE5A, PDE8A, PDK4, PDLIM2, PEX7, PGRMC2, PHLDA1, PIK3CD, PITPNM1, PITX2, PKMYT1, PLPP1, PLPP3, PLXDC2, PLXNA3, PNPLA4, POLE2, POSTN, PPIG, PPP1R37, PRICKLE1, PRMT5, PROCR, PRPF4, PRRC2C, PTCD2, PTMA, PTPRF, PXN, RAF1, RAPH1, RASA2, RB1, RCAN2, RCBTB1, RELB, RGS13, RGS16, RIN2, RIPK3, RMI1, RPAP3, RPGR, RPRD1A, RPS25, RRAD, RSPO3, SACK1G, SASH1, SDC4, SDHC, SEL1L, SERPINB5, SETD5, SGK3, SH3GL3, SHOX, SIRT4, SKAP1, SLC14A2, SLC26A6, SLC2A1, SLC38A2, SLC39A8, SLC5A3, SLC7A2, SMAD3, SMAP2, SMG5, SMIM8, SMURF2, SNRPD3, SNX17, SOCS1, SORBS1, SPAG6, SPRYD4, SRSF1, SRSF6, STARD3, STK4, STX6, STXBP2, SUPT7L, SYBU, SYCP1, TACSTD2, TBC1D1, TCF3, TCIRG1, TES, TFF1, TGFB1I1, TIAL1, TIMCC, TLE3, TMEM132E, TMEM135, TMEM168, TMEM238, TMEM50B, TMEM64, TMX1, TNFRSF19, TNPO2, TPCN2, TPM1, TPRA1, TRIM37, TSC22D1, TSPAN15, TSPAN32, UBALD2, UBE2C, UBE3C, UFM1, UGT8, UNG, UPF3A, USP10, UTP6, VAT1L, WIPF1, WWC1, WWC3, ZBTB12, ZBTB38, ZEB2, ZNF154, ZNF226, ZNF292, ZNF302

Column: ADVS-8-2101458-s006.xlsx-S_Table_8_1_TCGA-Unnamed_265
Caption: Supporting Table 8.1  Click here for additional data file
Genes (396): ACSL5, ACTL6A, ADAM9, ADAMTS14, ADCY7, ADIPOR2, AEBP1, AKR1C1, ALKBH1, ARHGAP26, ARHGDIB, ARMC9, ASB4, ATF5, ATG10, ATP5MG, ATP8B1, ATR, AVL9, AVPR1B, AWAT2, BCAN, BCAP31, BCAR3, BDNF, BEX1, BLVRB, BTBD2, C1orf116, C4BPA, C5orf34, C9orf152, CACNA2D4, CALCRL, CALHM2, CAMK4, CANX, CAPN2, CAV2, CCSER2, CCT4, CD47, CD48, CDC20, CDC34, CDC42SE1, CDCA2, CDKN2C, CEBPB, CEBPZ, CELF2, CENPF, CENPI, CEP170B, CEP55, CFDP1, CHAF1A, CHORDC1, CHRM1, CKLF, CLEC2B, CLINT1, CLTRN, CNDP2, COG6, COL10A1, COL5A1, COX7A2, CPEB3, CRB3, CRIM1, CSNK1A1, CTBS, CTSE, CTTN, CXCL3, CXCL8, CXCR5, CYB5R1, CYP2E1, CYP3A5, DBN1, DDAH1, DLK1, DNAJB1, DNAJC2, DNAJC24, DOCK7, DOCK8, DOK7, DSC3, DTL, DUSP4, DUSP6, DUT, DYNC2H1, ECM2, EDNRA, EEF1B2, EMID1, ERCC3, ESR1, ETFRF1, EWSR1, EXOSC8, EZR, FAM131B, FAM78A, FANCC, FBXL18, FBXW2, FGF5, FKBP2, FMOD, FRYL, GAS6, GBP2, GLB1, GLDN, GLIS2, GLIS3, GLP1R, GNA11, GNB1, GPM6B, GPN3, GPRC5B, GRM7, GSX2, H1-10, H2BC5, HDAC11, HERC5, HLA-DPA1, HMMR, HNRNPU, HRH1, HSD11B2, IDI1, IDNK, IFITM1, IFRD1, IGFBPL1, IL2RG, IL5RA, ILF3, INTS6, IRS2, ISY1, JPH2, JUND, KAZALD1, KCNJ15, KCNK1, KIF2C, KLF2, KLF7, KLRG2, LAMA3, LARP6, LGALS8, LIMD2, LIMS1, LPO, LRRC14, LXN, LY6D, LY96, LYPD5, MACROH2A1, MAP4, MAP7D3, MAPDA, MAPK7, MAPKAPK2, MAT2A, MATN2, MCAM, MCFD2, MDH1B, MGST3, MIGA1, MITF, MOCS1, MON2, MPZL1, MRC2, MRPS18A, MRPS18B, MRPS23, MSMO1, MTF2, MUC20, MYLK, MYO1E, MYOF, MYPN, NAGS, NAPRT, NCOA1, NCOR2, NECTIN4, NES, NFATC1, NFATC2IP, NIFK, NIPA2, NISCH, NLRX1, NOLC1, NOSIP, NPB, NR3C1, NRDE2, NRP1, NRP2, NSFL1C, NTF4, NTMT1, NTN4, NUCKS1, NUDCD1, NUP93, OGDH, OGT, OLFM1, OPA1, OR2A25, OR2L2, OR52E6, ORC2, OSBPL1A, P4HB, PAFAH2, PAK1, PAQR8, PCDH7, PCGF3, PCMT1, PCMTD1, PDE1A, PDE5A, PDIA4, PDK3, PDP1, PDSS1, PEAK1, PELI2, PFN1, PHPT1, PIAS3, PINX1, PLCH1, PLET1, PLIN1, PLIN2, PLK4, POLE2, POLR1H, PPARG, PPM1B, PPP1R18, PPP2R1B, PRC1, PRDX2, PRELP, PREP, PRKCB, PROM2, PRPF18, PRSS23, PRSS35, PRXL2A, PSMA6, PSMB9, PSTPIP1, PTPRK, RAB3IP, RALB, RAMP2, RASSF4, RBBP4, RBM10, RBM14, RCC1, RCN2, RETREG1, RFX3, RHBDL3, RNF145, RPA1, RPL31, RPL5, RSAD1, RSPRY1, RSRC2, RYBP, S100P, SACM1L, SCO2, SDC2, SDHC, SEC23B, SELL, SERPINE2, SESN1, SET, SETD1A, SFR1, SIAH2, SIK3, SIRPA, SLAMF8, SLC13A4, SLC20A2, SLC25A13, SLC25A5, SLC2A4RG, SLC31A1, SLC37A2, SLC37A3, SLC3A2, SLC7A10, SLFN5, SMC5, SMIM5, SMN1, SNRPD1, SPINT1, SPOCK1, SPON1, SRGAP1, SRGAP3, SRP19, SRPK1, SRPRB, STXBP2, SWAP70, SYNGR1, TAP2, TCF19, TDG, TEAD4, TENM4, TET2, TJP1, TLR10, TLR2, TM7SF3, TMA16, TMCC3, TMEFF1, TMEM248, TMEM256, TMEM43, TMEM50B, TNFRSF21, TNFSF9, TNIP2, TOB1, TRAP1, TRIM2, TRIM32, TSPAN15, TSPAN3, TUSC3, TWF2, UBA52, UBC, UBE2G1, UBE2G2, UBE2QL1, UBL7, UBXN1, UQCC2, USO1, USP1, USP34, VDAC1, VPS26C, VSIG2, VTI1B, VWA3B, WDHD1, WDR4, YWHAQ, ZBBX, ZC3HAV1, ZCCHC24, ZMPSTE24, ZMYM2, ZMYND12, ZNF155, ZNF764, ZNF83, ZSWIM8

Column: ADVS-8-2101458-s006.xlsx-S_Table_8_1_TCGA-Unnamed_266
Caption: Supporting Table 8.1  Click here for additional data file
Genes (389): AARS1, ABCC2, ABCC5, ABCC8, ACAD10, ACAT1, ACOT1, ACP1, ACTB, ADD3, ADH5, AIP, AK2, ALDH1A1, ALG6, ALKBH2, ANGPT4, ANKRD28, ANOS1, ANP32A, ANXA9, AP1M2, ARAP1, ARFIP1, ARHGAP36, ARHGEF18, ARIH1, ARNT2, ASB2, ATP5MJ, BANF1, BASP1, BHLHE40, BMP1, BMP2, BMP4, BMPR1A, BTG1, BUB1, BUB1B, C1QTNF4, C7orf57, CAD, CALD1, CALU, CAMK2A, CAMKV, CAPZA1, CARHSP1, CBFA2T3, CBL, CBX1, CCDC125, CCL26, CCND2, CCNG2, CD163, CD200, CD48, CDC42, CDCA3, CDCA5, CDK5R1, CEBPB, CEBPD, CEP135, CEP55, CEP57, CES1, CFH, CHKA, CHN1, CLDN7, CLIC3, CMC2, CPNE6, CREM, CRIPTO, CRMP1, CSHL1, CSN3, CSNK1E, CSPG5, CTSF, CX3CR1, CXXC5, CYFIP2, CYP27B1, DAPK1, DDRGK1, DDX49, DDX60, DECR1, DIPK1C, DPYSL3, DSC1, DUSP1, DUSP26, DUT, DYNC2I1, DYRK1A, EFNA4, EGF, ELOC, EMP3, EPS8L1, ERCC5, ERMP1, F2R, FAM107A, FAM20B, FBXO38, FBXO8, FBXO9, FCHSD2, FDX1, FERMT2, FGF5, FGF7, FGFR4, FKBP9, FMR1, FNTB, FOXC2, FOXP1, FPR1, FSTL1, FXYD4, FZR1, G0S2, GBE1, GDNF, GGH, GH1, GINS1, GJA4, GJB3, GLRB, GNG4, GPD1L, GPRC5A, GPSM2, GPX7, GTSE1, GUCY2C, HAPLN1, HILPDA, HINT1, HLA-DMA, HMGA2, HMGB1, HNRNPH2, HNRNPUL1, HOXB6, HOXC6, HRG, HSBP1, HSP90AA1, HTR6, HYAL2, IDE, IER3, IFNGR2, IFRD1, IFT122, IGDCC4, IL11, IL17RA, IL24, IMPDH2, INPP5K, INTS1, IQSEC1, ISG15, ITPR1, ITPRID2, JAKMIP2, KCNS3, KCNT1, KIAA0040, KIAA0232, KLKB1, LAMC2, LAMP2, LCP1, LETM1, LRATD1, LRP10, LRP1B, LRRC47, LSM3, MACC1, MAFF, MAGED1, MAGOHB, MAP1B, MARCKSL1, MBLAC2, MCAM, MCAT, MCM5, MCRIP2, MEA1, MEF2C, METRNL, MFSD11, MKI67, MLH1, MMP3, MPHOSPH6, MRPL12, MSH6, MXI1, MYCN, MYO10, NAA40, NCOA1, NDN, NDP, NEO1, NF1, NFYA, NHSL3, NLRP2, NOCT, NOG, NOLC1, NPRL3, NQO1, NR3C1, NRGN, NUDT4, OCEL1, ODF2, OR1L6, OR2C1, OR2K2, OR51F2, OR52N5, OSBPL2, OSBPL5, OSM, OTC, P2RY12, P4HA1, PADI3, PAX2, PCBP2, PCSK1N, PDE4D, PDLIM1, PDLIM5, PDLIM7, PEX3, PFKL, PHF10, PHYKPL, PIGZ, PIK3C2B, PKP2, PLD3, PLK2, PLK4, PML, PODXL2, POLE2, PPP2R2C, PPY, PRAME, PRF1, PRKAG1, PRKCA, PRKCH, PRKCQ, PRPF4, PRRT2, PSMD4, PTCD2, PTCD3, PTF1A, PTGFR, PTPN6, PTPRK, PTTG1IP, PXDN, PXMP2, PYY, QTMAN, RAB3D, RASL10A, RBBP7, RBM14, RBX1, RCC1L, RDX, RFC5, RGP1, RGS17, RIN2, RNASEH2A, RNF126, RPA3, RPS6KC1, RWDD2B, S100A1, S100A6, S1PR2, SACK1D, SC5D, SCAI, SCARA3, SCARF2, SCGB1D1, SCNN1A, SEMA3C, SESN3, SETD4, SFSWAP, SGMS1, SGPP1, SH2B3, SH3BP4, SLC17A6, SLC2A4, SLC2A9, SLC30A4, SLC39A6, SMARCD1, SMG8, SNRNP35, SOAT1, SOCS5, SPARCL1, SPATA13, SPINT2, SRA1, SRF, SRGAP1, SRPK2, SSTR2, STAC, STX10, SYK, SYNGR3, TACC1, TAMM41, TBCE, TBX3, TCAF1, TCF7L1, TGS1, TIPE1, TJP3, TM6SF1, TMEM45A, TMPO, TMPRSS6, TNFAIP8, TNFRSF9, TRMO, TRPC1, TSC22D3, TSEN15, TSPAN8, TTC22, TTC39A, TYR, TYROBP, UBAP2L, UBE2C, UBE2D1, UBE2I, UBE2R2, USP27X, USP3, USP32, UTP3, UTS2B, VPS50, VSIR, VTA1, WSB2, YY1, ZBTB20, ZCCHC7, ZDHHC11, ZDHHC17, ZHX3, ZNF157

Column: ADVS-8-2101458-s006.xlsx-S_Table_8_1_TCGA-Unnamed_267
Caption: Supporting Table 8.1  Click here for additional data file
Genes (395): AASS, ABCB4, ABCB7, ABI3BP, ACSF2, AFF2, AHRR, ALG9, ALX3, ANAPC13, ANAPC5, ANXA5, AP1M2, ARFGEF3, ARHGAP25, ARHGEF18, ARHGEF9, ARIH2, ARRB1, ATP6V0E1, AURKA, AVPR2, BACH2, BAZ1B, BBX, BCAP29, BCAR3, BCR, BEGAIN, BHLHE40, BIRC5, BLNK, BUB1, C1QL2, C1orf50, C4orf46, CA12, CAMK2G, CAPZA2, CAT, CAVIN3, CBX3, CCDC125, CCDC136, CDC16, CDC25A, CDC34, CDK2AP1, CEBPG, CENPK, CENPO, CFH, CGRRF1, CHAD, CHAF1B, CHGA, CHRNA3, CHRNE, CHST11, CLHC1, COPZ1, COX7B, COXFA4L3, CPAP, CRLS1, CSTB, CTBP1, CTSG, CTSL, CUEDC1, CUL2, CXCL1, CXCL14, CYBA, CYLD, CYP7B1, DBN1, DCBLD2, DDX25, DDX42, DEFB4A, DESI1, DHX58, DIRAS2, DNTTIP1, DSCC1, E2F2, EDNRA, EDNRB, EGFL6, EGR4, EIF4G3, ELFN1, EPB41L2, EPCAM, ERAP1, ERI2, ERO1A, ERP29, ETNK1, EWSR1, EXTL2, FABP7, FARSA, FBLN5, FBXO9, FGD6, FIGN, FILIP1L, FKBP1A, FKBP9, FOXD1, FOXF1, FOXN2, FRMD5, FYN, FZD1, GADD45B, GALNT10, GALNT2, GBP2, GCH1, GDF15, GGA3, GH2, GIPC2, GLUD1, GMNN, GPHRB, GPNMB, GPR107, HADHA, HAPLN2, HAVCR2, HDC, HEY1, HIBCH, HOGA1, HOXB1, HPSE, IDS, IFI16, IL6ST, IMPDH2, INTS10, IPO4, IPO7, IQGAP2, IST1, ITGB3BP, ITM2A, ITPK1, JPH3, KIF9, KLHDC7A, KLHL29, KMT2C, KNTC1, KRR1, KTN1, L1CAM, LAMB3, LANCL1, LARP7, LDB3, LIN37, LMTK2, LPAR3, LSG1, LTB4R, LYRM4, MAP3K1, MAP3K2, MAP3K5, MAPRE2, MARCKSL1, MAZ, MCM7, MCMBP, MEF2C, MFNG, MGLL, MICAL2, MKI67, MMP15, MND1, MOCS2, MPRIP, MRE11, MRPL3, MRPL4, MTNAP1, MUC4, MX2, MYH10, MYLK, MYO15B, MYO5C, MYRF, NAA20, NADK2, NCAPD2, NDFIP2, NDUFB4, NEURL3, NGEF, NIPAL2, NKG7, NKRF, NOG, NOLC1, NOMO1, NOP16, NOPCHAP1, NR4A1, NRBP2, NRP1, NTS, OLFML3, OMA1, OR2J3, OR51L1, OR5C1, OR7A17, OSMR, P2RY2, PABPC1L, PAK4, PARP4, PARVB, PBX1, PCSK9, PDAP1, PDE2A, PDGFA, PDLIM5, PDPK1, PDXK, PF4V1, PFKFB3, PHF21A, PHYHIP, PLEKHG2, PLXNB1, PMAIP1, PMM1, PNN, PODN, POLD3, PON2, POU2F2, PPM1K, PRPS1, PRR11, PRR23E, PSEN2, PSENEN, PSMB2, PTAFR, PTCD2, PTGDS, PTH1R, PTPRCAP, PTPRT, PUDP, PXMP2, PXMP4, PYCARD, QPCT, RAB14, RAB9A, RABAC1, RAD23B, RAP2B, RAPGEFL1, RASA4, RBL1, RBPJ, RELA, REPIN1, RFC4, RHOQ, RHPN1, RIT1, RNF19A, RRAS, RRP9, RUFY3, SAMHD1, SAR1A, SCARF2, SEC14L1, SEMA6C, SEPHS1, SERPINH1, SGK3, SH3BGR, SH3KBP1, SHMT2, SIRT2, SKP2, SLC15A2, SLC17A7, SLC26A11, SLC26A4, SLC26A9, SLC2A1, SLC32A1, SLC38A1, SLC52A2, SLIT1, SLPI, SMARCA1, SMARCC2, SMARCD3, SMC1A, SMC4, SMOX, SOX9, SP2, SPCS3, SPOCD1, SPP1, SPR, SQSTM1, SRGAP3, SRPX2, SRSF2, STARD5, STC2, STEAP2, STK17B, STK4, STXBP5, STXBP6, SULT6B1, SYNE2, TBC1D19, TBXA2R, TCF4, TCL1A, TCTN1, TEX30, TFAP2A, TGFB1, TGIF1, THOC2, TIGAR, TIMELESS, TLN1, TMC4, TMC5, TMCO2, TMEM100, TMEM171, TMEM47, TNFRSF12A, TNIP2, TNPO3, TOM1, TOP2A, TOX3, TP63, TPSD1, TREX1, TRIM2, TRIM62, TSN, TSPAN13, TSPYL2, TSR1, TUBB2B, TUFT1, UBE2E1, UBE2N, UBE3A, UBR2, UPK2, UQCRHL, USP31, USP48, UTP23, UTS2, VCAN, VPS16, WEE1, XPOT, YIPF4, ZDHHC20, ZFAND2A, ZFYVE26, ZNF175, ZNF367, ZNF395, ZSWIM6
